Gene lists read by software from the paper's tables and supplementary files (Rummagene). Names were converted to human gene symbols, whatever the organism studied; row order is not kept.

Genes (75): PTER, MARCKS, ME1, THSD4, TIAM1, PDE7B, GNAI1, PTPRN2, FHL2, NPY5R, PROX1, RFX3, MEF2C, SV2B, CYGB, STX3, SPINT2, GABRD, DKK3, CDHR1, DOCK10, ZNF536, GLIS3, STMN2, ST8SIA4, SLC29A4, GAP43, SLC4A4, PRDM5, NEUROD1, C1QL2, DOCK9, AKAP7, ARHGAP20, HAPLN4, OGN, NEUROD6, ELAVL4, KCNK1, SYNJ2, ST8SIA5, STXBP6, RAB3C, CALD1, BTG2, MAML2, TDO2, IGFBP5, PCDH8, EML5, FAM163B, TRPC6, CPE, SEMA3E, KHDRBS3, LRRTM4, SIPA1L2, DGKH, CNR1, SHISA9, JUN, IL1RAP, DSP, SYT1, DSG2, SCN3A, PLEKHA2, ABLIM3, PITPNM2, SCG5, CAMK1, SV2C, PPP2R2B, NPNT, EHD1
Column: 13059_2021_2335_MOESM11_ESM.xlsx-Table_S10a-MarkerGenes-Unnamed_6; 13059_2021_2335_MOESM11_ESM.xlsx-Table_S10a-MarkerGenes-Unnamed_7
Caption: these respective subregions. We tested this hypothesis by identifying autosomal hippocampal CG-DMRs (n = **11**)  Additional file 11: Table S10. List of 75 granule cell marker genes and hippocampal CpG DMRs that overlap granule cell marker genes or their promoters

Paper: PMC8061076
